Paper: PMC2922446
Gene lists read by software from the paper's tables and supplementary files (Rummagene). Names were converted to human gene symbols, whatever the organism studied; row order is not kept.

Column: v1.xml-Table_1-Gene
Genes (14): ADAD1, CDKN2B, EIF4H, HJV, IL23R, NAA25, NDST3, NOD2, OLIG3, PTGER4, PTPN22, TSBP1, ZFAT, ZNF300

Column: v1.xml-Table_2-Gene
Genes (18): ABLIM1, BSN, CLEC1B, FAM135A, FBXO38, HMGCS2, KLHDC1, M1AP, NR2F2, OS9, POFUT2, PSRC1, RNPEPL1, TDRD9, ZDHHC13, ZFAND6, ZGPAT, ZNF680
